Paper: PMC9946261 (part 3 of 4)
Gene lists read by software from the paper's tables and supplementary files (Rummagene). Names were converted to human gene symbols, whatever the organism studied; row order is not kept.

Column: pone.0281182.s011.xlsx-FPKM_P_0_05_1_False_Log2-Unnamed_0
Caption: of over 24,900 genes were established for each of the 28 pancreatic tissue specimens (**S1 File**)  Gene comparison between non-tumor and tumor tissue from patients.(XLSX)  Click here for additional data file
Genes (1250): PKP3, MCM10, MKNK1, LAMA4, H2AC11, GCNT3, CDS1, EXO1, H1-5, SLC4A11, CD82, FBXO32, VSIG2, CCL26, CXCL16, SYTL2, FUT1, ZBED2, PALLD, TMPRSS4, SLC67A1, KIF1A, CSF1R, HIF1A, BUB1B, DPYSL3, CYBA, TUBA1B, SEMA3A, CALHM6, SLC17A4, FXYD5, DSCC1, CECR2, GRN, TRIP13, PLA2G1B, RGL3, FLVCR2, SKA3, BACE1, CHRNB3, PON2, IFI44, COL8A1, RASL11B, F2RL2, ABAT, LGALS3, TMEM47, LAMC2, TLR4, TPX2, ANTXR2, SLC39A10, PTGS1, CLPSL1, EMB, IGF2BP3, TRIM74, TM2D2, SHISA5, UQCC4, ABHD17C, COL4A3, OLFML1, SDR16C5, SERPINI2, BRSK2, MYRIP, APOE, OSBPL3, PSAT1, CYBRD1, LMO4, PKMYT1, PLIN2, ITGB5, KCTD16, AKAP5, PRSS58, MSR1, COL5A2, TNFSF11, TENM4, KIF26B, SLC16A4, LGMN, NTM, CLIC3, NT5C1A, OAS2, INAVA, ELF4, GPRC5A, POSTN, SDC1, TMEM45B, MT1H, SNX10, ADAMTS2, NBL1, MSMO1, CASKIN1, RAB11A, MGST3, IFNL2, CELA2A, MTMR11, H2AZ1, ANOS1, HECW1, RAP2B, CTSS, C4BPB, NRP2, EPPK1, LAMB3, THSD7B, C10orf67, TK1, MOGAT2, TGFBR1, TMEM200A, DTHD1, ADAMDEC1, TNFRSF10A, PLS1, GAS2, ZNF703, NKAIN4, XKR9, CNIH1, PSMB8, AMHR2, OCIAD2, TUBA4A, H1-3, UBE2T, DRD1, SLC16A12, FKBP1A, KRT79, CFAP70, VILL, SP6, RPP25, PTK6, RNF212, BATF, NHLRC4, DTL, IL1RAPL2, RTKN2, ANKRD30B, RAD51, PGF, LIPH, SULF1, GLI2, SIDT2, MLPH, LAMTOR3, HLA-DQB1, BBS12, TMSB10, PMAIP1, HACD4, MYCL, IL18, ARL4A, NME8, SDS, CYP1B1, PODNL1, SLC2A5, TMEM176A, STEAP1B, TSPO, BIRC5, MND1, CD59, CD109, H2AC12, ENTPD1, B2M, FAM180B, PLA2G7, CFB, H2AC14, BCAS1, TACSTD2, HLA-DPA1, SDCBP, H2AC16, ZNF521, CD68, LAPTM4B, SACK1B, C1R, INSL3, TMTC3, SLC35E4, SLC52A3, F2RL1, H2AC4, RUNX1, FXYD3, CDH6, PEX5L, SLC17A5, PCLAF, RPL17-C18orf32, AKR1C3, SLC37A2, ANLN, GPR160, FKBP1B, ANPEP, PBK, SPINK1, NDNF, KIF18B, MYEOV, C2, TMEM123, KLK1, PRR15, NPHS1, FAM217A, CHEK1, RNASE6, HAVCR2, STOM, ARL4C, WFDC2, GPSM2, DSC2, KCNK3, SERPINE2, EGF, AOX1, GOLGA8B, GPR137B, CDH3, CALCRL, RHEBL1, GATM, TWSG1, NHS, TNFRSF4, CMTM3, LRFN4, S100A11, SERPINH1, MALL, PAQR8, CTRL, COL6A3, PTTG1, TRIB2, ANXA1, HSD17B6, NT5E, S100A6, EGLN3, ENG, H3C2, ITGA3, NCAPG, C1QTNF2, SLC29A3, CTSV, BANF2, SPESP1, SLC7A4, CA9, SARDH, TMC7, ATP10B, ABCA13, HLA-DMB, SPTSSB, JUP, TUBA1C, TRPA1, RHOF, MGST1, COL4A1, RNF128, RIC3, COL4A2, CTSA, NR1I3, PLEKHN1, COXFA4L3, PLK4, PLCD3, GP2, HSPG2, MISP, ANO1, DNASE1, MDFI, DKK3, GLRX, BGN, NNMT, CLMP, PROC, JPT1, EPHB2, GPR141, SEMA3C, NREP, H3C3, ASPN, SGPP2, FBXO2, TBC1D2, MARVELD1, LGALS3BP, NOS1, AGR2, LOX, MAL2, LGALS4, BMPR2, SKAP2, ZG16, DSG2, TMEM150B, ROPN1L, SLFN5, MOB1A, GMNN, LEPR, AGR3, H3C14, CORIN, GPR150, APLNR, ACTA2, CPXM2, NDP, ADAMTSL5, DDIAS, ALDOC, APOBEC4, EIF5A2, ATP6V0C, CPB1, HMMR, LHFPL5, RTN4R, AUNIP, E2F8, PRSS3, LMO3, TAP1, FRRS1, HSD17B11, S100A3, GNAL, FCER1G, CDC20, TSPAN15, HRH1, ITGA1, IL33, GGH, IGFBP7, GOLGA8G, RHOC, LAMP5, B3GNT3, TMEM72, CENPW, SKA1, SLC16A1, ABHD13, H3C8, H4C12, TAGLN2, PIMREG, H2BC11, EFNB1, DSE, ITGAV, BCAN, HMSD, CFH, RACGAP1, CCR5, ISL2, CD33, SAMD9, TNFSF10, CGREF1, SGIP1, SLAMF8, EFNA3, C7orf57, GPR65, ONECUT1, ULBP3, GSTM2, FZD2, RTP4, DPEP1, PTPRO, CACNB3, CLEC2B, CHRNA5, NCAPH, PAK3, PACSIN1, FOLH1, SLC7A7, TGFA, ALKAL1, ERP27, MSX2, TMEM132E, CDC42EP5, CLEC14A, S100A4, MAEL, LAPTM5, ADGRG6, CAPG, IFITM3, H3C15, CYP51A1, BMAL2, PYCARD, LGALS1, SLC22A3, C11orf86, CYRIB, TRPM8, RRM2, IER5L, HPSE, PNLIPRP1, CTRB1, BUB1, TXN, PCDH18, CD248, RAB5IF, MTFR2, CCDC110, TLR7, KRT19, FAM241A, TSPAN5, ABCG2, LIPG, FCGR3A, CHST6, PAIP2B, RNF186, HHIPL1, GSTP1, MICAL2, CRISPLD1, TFPI, C2CD4B, GNS, ACSL4, A2M, ELOVL6, THY1, CD300LF, EFNA5, PNMA1, ALG10B, FUT3, CTRC, H2BC3, KLF5, OPCML, FABP5, ASPM, OR2A14, H2BC17, CLPS, NOD2, TCEA3, F11, MELK, CD55, FCGR1A, ETV1, RIN1, LYPD5, CCR1, FAM110A, MANSC1, ADAMTS17, TTN, EFNB2, ADGRF4, STEAP2, ITGB4, TIMP1, EPHX4, CFHR1, GBP4, MACC1, H3C1, ARPC1B, IRS1, SPC24, MSC, PLAC8, RPH3AL, PLAAT3, HLA-DRB1, CCN4, SCD, H2BC13, CYBB, HMCN1, COTL1, CCDC141, FOXM1, TMBIM1, SPP1, GTSE1, P2RX1, H2AC19, BIK, MATN4, VOPP1, PLXDC2, TMEM154, OAS1, PTF1A, ESCO2, H2AC8, CBS, TMEM165, S100P, MKI67, ANTXR1, SLC22A31, PLXNC1, PYGB, CRYBG2, LCN2, GAL3ST4, CXCR3, LDHA, BMP4, PROS1, KCNN4, H3C11, AHR, IFI30, C1QC, RUMY4, PCDH1, SYBU, LY86, LY96, DCLRE1B, SLC35F2, MFSD1, CST2, CAP1, ERO1A, PLBD1, FHDC1, RUMY2, FOXA1, AQP12A, MET, TRPC3, HLA-DRA, TNFRSF21, KIRREL2, MCUB, ARL6IP6, ARL6IP1, CFHR3, CAMK2N1, NEK2, TMEM86A, ATP8B4, P3H2, SERPING1, MEX3A, DRAXIN, TPST2, HDIP1, SPX, CELA3A, DEPDC1B, LANCL3, ECT2, TUBB3, KLF15, ARHGAP19, CSTB, LAMA3, FAM111B, TMEM26, VCAN, KRT6B, IL15, IGSF6, ADGRL4, REEP3, PAX8, PLS3, CEACAM1, PXDN, MPZL2, PRTG, LMTK1, IL1RAP, RFK, PLAAT2, ADAM9, NET1, FA2H, VDR, PLEK2, MAD2L1, MAP1A, ABRACL, NECTIN4, DPP10, PGM2L1, GLIPR1, CRIP1, EPHX2, LAD1, BLCAP, ENKUR, GLS2, OAS3, SIGLEC9, HCCS, CHSY3, IGSF9, GNMT, GPR3, SPC25, TYROBP, GOLGA8F, TPI1, TMEM132A, POMP, SLC16A3, FOXF2, IQGAP3, PTGER1, ANKRD22, NQO1, FSCN1, NXT2, GASK1B, EGLN2, GRPR, TMEM45A, TRIM6, C5orf46, TM4SF1, FBN1, MFAP2, PNLIPRP2, PLAAT4, TGM2, H4C9, KANK4, SQLE, TEX11, GNB4, AQP12B, SMAGP, HASPIN, TGFBI, SHCBP1, HIGD1A, MRC2, MT1G, SLC2A1, CELA2B, SLC17A9, DEGS1, MYL12A, THBS2, KCNH4, HK2, PRSS23, HYAL1, PAFAH1B3, F2R, CPNE8, RPL39L, AP1S3, SLC6A8, CENPA, LPCAT2, PROCR, AQP8, POF1B, XDH, APH1A, CMTM6, CENPM, SORD, TMEM52B, DDX60, KIF11, GRIN2D, ANXA2, ADH4, SULF2, DUSP7, UBE2D1, MST1R, MBOAT2, BIRC7, DLGAP5, GPX8, ACTB, SYCN, PGK1, TICRR, GJB3, FNDC1, KIF17, H4C6, NIPAL1, TMEM92, CBFA2T3, PERP, FOXF1, POLQ, VIPR2, ATOX1, NOX4, GIMAP2, UBASH3B, SERPINB5, IL9R, IL18R1, CALHM5, IYD, TIPE1, ETHE1, RNF145, SLC39A5, FLRT3, MYH7, RRAGC, ZDHHC20, C19orf33, EMP3, PKM, KIAA1549L, IGFBP3, GPX1, CDK1, SPARC, THAP10, OR10G4, CD9, BST1, GPR4, H2AC25, RAB42, MUC13, TWF1, OASL, CPS1, SPON1, TMED6, CD58, CD74, SNRPG, ITGB1, TLR2, ASPHD2, GPR35, DPY19L1, APOC1, HMGA1, TYMS, OLFML2B, GJB2, RHBDL2, ACVR1, TMEM52, OPN3, ALDH3B2, GZMA, EPHA4, ARHGAP20, GUCA1C, GSDMA, RFLNA, RUMY1, SRPX2, C9orf50, ATP6AP2, PLOD2, DGKI, PDGFRA, ADORA3, PTAFR, KYNU, H2AC13, GDPD2, RAI14, KRT23, LRP1, NCR1, C3AR1, PEBP4, C18orf54, HILPDA, TRIM50, TSKU, PRR11, SLFN12, SGCB, CDCA3, SDCBP2, OR10G8, SLC8A2, DNAH3, ASS1, CD47, CDC45, SPINT2, DRAM1, CPA2, S100A10, CDNF, DCBLD2, ITGA2, CYB5R2, FRZB, SHISA2, VPS35, KNL1, SPSB4, IGFBP5, ARHGDIG, RRAS, TSPAN3, UGT1A6, H4C11, GALNT9, GPBAR1, CENPE, LPAR6, NAGS, APOL6, RNF223, CXCR4, ILDR2, CLSPN, ACSL5, VSTM2L, PMEPA1, GJB4, DQX1, EVPLL, COL5A1, TFAP2A, RPA3, TRIM29, ORAI1, PRRG4, GPNMB, APOL1, ENTREP3, OLFM4, ITGA11, H2AC18, ARHGAP42, RHBG, CABP4, TTK, TM9SF3, MRPL15, GAPDH, FPR3, GALE, LRRC8C, EPHA3, RAP1B, IL7, SF3B6, DHCR24, PDIA2, TINAGL1, SLC1A2, MATN3, LIPA, STEAP1, PLA2G4D, XXYLT1, RAB22A, IFI27, FAM131B, LILRB4, HLA-DQA1, ELOVL1, CKMT1B, MPZL1, TLR3, RBPJL, TNFSF15, CENPK, AGT, IL2RG, OR10G7, CPD, CLDN12, SIGLEC7, CDKN3, AFM, KITLG, CPED1, ADORA2B, MYH6, RAB31, PRXL2B, MGST2, FZD1, TPBG, EPCAM, SLITRK1, APOBEC3C, HCAR1, DACT1, HACD2, CDCA2, LGALS9, RNF39, DERL1, SERTAD3, LTBP2, HTRA1, ERAP2, WNK2, TMEM176B, UBE2C, E2F3, UGT1A10, ENO1, TMC5, H2BC14, VSTM4, SERINC2, CYSTM1, LAYN, POGLUT2, SGCD, ST6GALNAC1, OR6M1, CCNB2, LY6E, HK1, MGLL, CLDN7, HOXB2, CLDN23, TRHDE, ACSL3, CCNB1, KLB, KIF15, B3GNT5, SLC1A5, IFITM1, FAABTP, CCDC73, MUC4, HPGD, SLC6A16, LRRN1, DAPP1, EDNRA, HTATIP2, SLC25A24, GPR176, GALC, SFRP2, SYPL1, PPFIA4, DHFR, FAP, MMP7, CMKLR2, HOXC4, H2AC17, ACP5, FNDC11, KIFC1, STYK1, KIF20A, CSMD3, RAC1, KIF2C, ALDOA, FGF20, TMEM54, TGFB1, MDK, ZSCAN10, ASGR1, HJURP, PPIA, CD86, PLA2R1, SPN, VNN1, SLC39A4, HS3ST1, MXRA5, GALNT3, ANXA10, CCRL2, ESM1, ACOT7, DESI2, HMGB3, ACTR3, DDX60L, ABHD3, HPN, CTRB2, PTK7, TTC9, PRSS2, POGLUT3, VGLL1, ACADL, MYL12B, IDH1, GNG5, KCNK1, KIF18A, FER1L5, EPS8, FHL2, GGT5, ALB, STING1, GOLGA8A, ROR2, PARPBP, CKMT1A, SH3BGRL3, SLPI, SPTLC2, HOPX, FHL3, CTSB, P4HA1, PM20D1, CDKL1, CCNA2, NEIL3, SEL1L, TDO2, TMEM33, ADAMTS6, ALOX5AP, SLC12A2, PITX1, SULT2B1, SLC6A13, ORC6, ATP2C2, NUSAP1, TMEM87B, LEMD1, BCAR3, COA6, SPRING1, CDCA8, FRMD5, SPOCK1, RGN, CDC25C, FOXQ1, PLA2G4A, GCAT, ABTB3, SGSM1, PHLDA2, AMIGO2, SERPINA1, GZMH, LUM, CTSO, GDF10, MYOF, NDUFB3, KIF4A, FOXS1, CLEC19A, FBN2, H4C13, TREM2, NDC80, CHAD, UNC93A, SPON2, MMP14, CKAP2L, DDI1, CEACAM6, SLC43A1, CDH11, CD4, TMT1B, SLC1A3, LPA, NPFFR1, GCNT1, ELFN1, PTGER2, SPACA3, LEF1, EEIG2, LACTB2, SLC44A1, CTSC, STON1, ACOT4, CPA1, LAPTM4A, SSC5D, GBP3, HEPH, AS3MT, PROM1, YWHAZ, ITGB2, SFN, FERMT1, ORMDL2, TRIM14, SRD5A3, ST6GAL1, TBXAS1, C3, CTNND2, EFCAB3, PRELID3B, HOXB3, KLHL38, SLC46A3, LTBP1, CNIH4, FGL1, SIGLEC8, FZD7, STBD1, ANGPTL2, SERTAD4, CDA, KCNK13, MARCKSL1, HAVCR1, PRDX1, EIF6, MFSD2A, BACE2, PCDH7, TOP2A, HOXA5, PRELP, DUOXA1, FSTL1, GRB14, TTYH3, CLRN3, TMEM50A, NANOG, ISLR, CENPL, F5, BST2, OR4D5, SOX4, MFGE8, HTR1B, MOCOS, CELA3B, CUZD1, LPCAT4, MTFP1, MCU, CLDN4, TSPAN1, H3C10, NAT1, GRIK4, TGFB1I1, TXNRD1, C1S, SPARCL1, CDT1, CLDN16, NOP10, RAB25, MMP2, HPGDS, DNAJC5B, S100A16, CTSD, SC5D, SLC45A3, GALNT5, PI3, IL13RA1, GSTA2, PPARG, C10orf62, IFRD1, EPSTI1, B4GALT5, CKS2, FAS, TMEM240, CYP2S1, NKX3-2, SLC25A45, GPC6, C1GALT1, TM6SF2, EMILIN1, ITM2B, C1QTNF5, VWA1, PTBP3, CCIN, IL22RA1, CLIC1

Column: pone.0281182.s011.xlsx-FPKM_P_0_05_1_False_Log5-Unnamed_0
Genes (77): MOGAT2, FAM180B, ENKUR, DRD1, CDA, RBPJL, PDIA2, SDR16C5, C10orf67, CMKLR2, CLIC3, H2AC25, ALKAL1, ISL2, RFLNA, HSD17B6, BRSK2, DRAXIN, KRT6B, C11orf86, EPHX4, S100P, ADGRF4, GALNT5, PM20D1, CEACAM6, POSTN, GDF10, UNC93A, MATN4, GDPD2, KLHL38, TRIM29, SFN, SERPINB5, C5orf46, CFHR3, TSPAN1, HMSD, HCAR1, UGT1A10, NDP, ANKRD30B, OR6M1, RNF223, PLAAT2, MATN3, TMEM52B, GNMT, SLC6A13, GJB2, LEMD1, SIGLEC8, ARHGDIG, NPFFR1, PITX1, UGT1A6, AGR2, FGF20, WFDC2, GPR141, GSDMA, CYP2S1, ADH4, PRSS58, NEK2, PLA2G4D, CCL26, NKAIN4, TMPRSS4, CSMD3, KRT79, PEX5L, LHFPL5, ANXA10, C7orf57, GPR3

Column: pone.0281182.s013.xlsx-p_0_05-Unnamed_0
Caption: (n = 11) were compared using a Student T test with a 1% FDR (**S3 File**)  Gene comparison between tumor tissue from Black and White patients.(XLSX)  Click here for additional data file
Genes (947): TUBGCP4, CCDC22, IL23R, CAMTA1, SLC25A13, SYMPK, DUSP11, NBPF11, UCN, STRIP2, CTSW, NUMA1, NUB1, CIAO3, KBTBD4, CD109, DDAH1, MLF2, GART, RBBP5, CSTF2, ZNF513, ALG1, TAGLN, TIAM2, MINDY4, FSAF1, G0S2, SLC22A25, C1orf35, SCYL3, SMPD2, MED29, LRCH4, NMNAT1, PRCC, YIPF6, SOD1, CFAP100, LIMA1, ZNF880, ORC2, NOSTRIN, PTRHD1, LAMP2, SETD1A, HNRNPU, YEATS4, ITGB7, CTDSP1, ASIC2, NCKIPSD, PPP1R3C, FBXL14, AAGAB, TBC1D17, DCBLD2, THUMPD2, AP3D1, MAP3K11, HAGH, MKKS, LOC100533997, PTCD1, GOLGA8S, RPAP1, PSMB7, NOL12, ARF5, CD55, ALYREF, MRPL20, SIRT5, GPR137, POLR1B, TUT1, BFAR, GREM1, CDK20, EIF4B, DDB1, PKP4, MAP7, HECTD3, PGRMC1, LGALS1, TMEM223, DEXI, OSGIN1, ARFGEF2, EMP3, MYBBP1A, ANAPC13, SELENOI, RBM12, ANXA4, FIP1L1, PPCS, CENPB, ZNF34, WAPL, DSG4, HMOX2, ADAM15, ZW10, FBXO45, COBL, LIN7B, MCRS1, SF1, ATP5IF1, NIT1, ABHD17B, FASTKD5, MIPEP, PDK1, DENND1C, SDSL, VRK3, ZFPM1, SLC10A5, CWC22, HCFC1, PSMC4, COPE, LCMT2, AXIN1, UBE2U, JMJD8, TSHR, MED26, CELF1, ZMPSTE24, COPA, FEM1A, TTLL13, CERS2, ALKBH6, TSSC4, IL1B, DAZAP1, ZNF219, SSU72, ABRACL, WWP2, TUSC2, PIGO, TTI2, ADCK2, MAT2B, DNAJB12, TFCP2, RINL, NLRP10, CLP1, RPAP3, NPAS4, TMEM186, RFX5, TMT1B, NTPCR, OSGEP, GMEB2, FAM219B, ELAVL2, COMMD7, TMEM125, PRSS54, HOXD3, BAD, ALDH3A2, CHURC1-FNTB, OARD1, DPM3, UAP1, MRPL2, SYF2, CHMP1A, MGRN1, TJP1, RAB20, OTUD3, SIRAL1, FBXO46, SKIC2, OTUD7B, FANCF, SURF1, MYO18B, RNF4, EIF3F, EVI2A, MAEA, PANK3, ZNF770, LRRC57, ACSBG2, IBTK, TDRD7, MAGT1, ENTREP3, EXOSC5, ACBD5, WNT3, SOCS6, SH3BGRL2, KLHDC7A, LAMTOR1, UBE3C, CABLES2, MKRN1, DYNC2I2, PTBP1, IREB2, SNX12, ATXN7L2, ABCB9, TMEM41A, RAVER1, CC2D1B, TMEM127, TRIM6-TRIM34, AFTPH, SPEG, LRRC8B, MYO5C, BCL7C, MINDY3, CASZ1, NEXN, QNG1, PRMT3, RTN4IP1, SUGT1, CHRFAM7A, CHP1, SP5, TRIP4, XKR6, GALNTL6, RNF24, AKR1A1, CSRP2, RIPK4, PCYT1A, ZBTB3, TMBIM6, IRGQ, NUP133, SLC25A44, ELFN2, TRAPPC14, ULBP3, METTL13, DAPK1, UBAP2L, SPRED2, TRIM26, DDX28, CTTN, KAT5, TMEM9B, LYPLA2, PRDM8, TMEM115, DNAJC14, STARD7, DGKZ, TMEM129, ADCY6, CCNJL, COG3, SVIP, TPRN, CORO6, BAG2, AK8, ATXN7L3B, HOXA1, WASHC2A, PCOLCE2, RNF167, MTMR1, TCAIM, ZNF804A, SMIM18, XRCC1, ARPC1B, MAU2, TLE1, SLC25A40, FRS3, DDX18, KALRN, ZNF644, C19orf47, WDR74, RNF126, FAM47E, FOXO4, TNIP1, CLCN5, SMG9, SLC66A1, TOE1, MAP1S, EFCAB14, TPM3, TET3, DNAJC5, CLIP2, TMEM263, VAPB, DNAJC11, ERI3, RBM14-RBM4, DHRS7B, SPRYD3, ZBTB45, SPTAN1, ZNHIT2, SLU7, CNOT2, CD7, VMA22, RBM10, NCOA4, DMAC1, ATF1, PAFAH1B2, PCDHGA11, ILKAP, EPN1, ZNF114, ZNF784, DRAM1, COQ7, PSMD4, APOB, PIGM, INO80B, TARS2, SPRY4, DDR2, PFKL, NR1H2, AGPAT3, MUC16, B3GALNT1, ZNF710, MED18, PSMB4, IFRD2, FAM168B, HSD17B6, MLEC, VARS1, SLTM, CPT2, DENND4B, TRMT44, RPUSD2, VAMP3, TMEM177, SLC39A3, METTL27, ANKRD49, IGLON5, MCMBP, CHRNA7, TWF2, CSTF2T, PNRC2, POGK, BRMS1, HMX3, HNRNPA0, RNH1, PSMB8, PPP4C, HMCES, GTF3C2, HACD3, NLRP14, LMNTD1, TJP2, PSMB10, MPI, KIAA1210, BET1L, TREH, COL24A1, CASQ2, MRPS26, SLC35F4, TIGD4, TCTA, ZC2HC1A, MRPL50, DET1, NHLRC1, RESF1, SENP2, TRAF3IP2, UPF1, CCT8, CLUH, SNX4, C6orf47, CTBP2, MTCH1, ZNF85, CRNKL1, FXYD7, PIK3R4, MRPS11, LOX, DNPEP, PROSER3, SLC35C1, ATG101, KANSL2, APEX2, MARCHF3, PSMD5, ACD, KLHL21, ACTA2, LRP4, USP3, SPTBN1, PLPP5, ALKBH3, PSD4, PLPP6, ANTKMT, CRACDL, PAAF1, RCHY1, SLC12A7, OR51E2, FIBP, RAB43, LMBR1, DDI2, PLEKHA7, MTERF1, FUT4, C1orf174, VPS36, MAP9, COX11, DTD1, SVOPL, FGGY, ZBTB48, TSPAN31, NCBP1, NELFCD, LIAT1, LTN1, F3, CDC42EP1, CSK, TXN2, GFER, LARS2, TRMT6, INO80, SULT1A1, CD200R1, ATP13A1, DCAF1, RILPL2, RMND5B, ARFGAP2, SMUG1, DAW1, SLC35H1, COMMD5, RAB3IP, COX18, TMEM128, ILF2, GATD3, CCDC12, GIPC2, CMTR2, PPP6R3, TAAR1, POMK, DUSP28, DDO, DTX4, NUP88, PDRG1, TM9SF4, ELL2, PRPF19, ST6GALNAC5, ZNF524, NAPA, RRP1, KEAP1, XKR5, PDSS2, CARNMT1, TMEM168, SNUPN, ALDH16A1, KHDRBS1, OR2AG2, USP19, ZNF574, NAXD, MTCH2, TRIM24, RBPJ, MTMR6, BORCS5, MGAT4B, UBE2E2, PTPA, PPCDC, APP, SNX16, PEX16, UMPS, TRAK1, PLCZ1, ANGPTL1, GUCY2F, RFT1, SIGLEC7, TIGD6, VGLL1, IKBKE, CTDSPL2, LDHC, SLC4A2, FST, MED12, AKAP8, ABCF2, SRSF3, ST6GAL2, RNF6, MPL, MORN3, SLC8A3, MAST3, DAAM2, NAA35, VPS33B, CHURC1, ACTR5, PPIL3, GMIP, TRIM25, GRWD1, RPRD2, DLX4, NGLY1, CACFD1, CHST6, DDX54, PEX11B, ZNF331, EMX2, VTA1, MON1B, CUTA, RGS2, CCDC122, MAPK14, SEL1L3, PTPRF, CFL2, GATA6, PYURF, EXOC3, GPR62, MAGEA10, CLPX, NSUN4, SACM1L, FOSL1, DDX23, RILP, RPS26, ENSA, MTSS2, SSX2IP, MMP15, ATP1A2, ERCC5, SRSF7, C1QL3, SMARCC1, CDC42SE2, XPNPEP1, CBLL1, LYSMD4, GSE1, DNAJC17, CNPPD1, B3GNT6, PCDHA9, PEG10, MCM7, SGTA, TTC12, DCUN1D4, FASTK, TEX101, ATR, S100A4, MYO5B, GGT6, XPO4, POLR2C, KLHL18, ACAA2, ZNF70, TAS1R3, GRK2, ASB8, DUSP1, STK11IP, ZNF844, N4BP3, RNF25, CCNG1, EMP2, GRIK2, EIF4EBP2, UBE3A, PCNX3, RWDD2B, KDM3B, E2F6, GSTM1, TRAF7, PRPF6, HOXB2, PLN, LRRFIP2, STAT6, PYGL, HNRNPM, SPRING1, CCNDBP1, PCDHGA1, MSH5, AQR, PXDNL, GLOD4, PCDHGA12, NUFIP1, ZNF665, DKK1, TBC1D9B, PSPH, E4F1, ATP13A5, INTS11, ZC3H4, KXD1, SAMD1, C1QTNF6, NDUFB7, GCN1, KIAA0513, TFB1M, TRIM41, TLNRD1, MAGIX, CAPN15, ZAN, SALL4, C10orf90, LRRC47, DDX20, PPAN-P2RY11, RBM14, ZNF688, SOCS3, WDR73, TIMM29, MTMR10, MMAA, CZIB, TPRG1L, TTC39C, IGSF8, ZNF534, CATSPERG, DAZAP2, ACVR1B, DNPH1, TBL3, NUDT11, AADAT, RTCB, SLC35A4, ACTR1B, QTRT2, PEX11G, TERF2, FBXL15, ZNF687, P4HA1, USP1, SNTA1, SLC44A3, RFK, SPOPL, FADD, GLUL, SDR42E1, ADO, UHMK1, CRLS1, CFAP410, ATF7, SPAG4, HARBI1, SLC25A29, RNF187, PFKFB4, STX3, USP21, ACP2, SLC12A9, IMP3, NFIL3, CTNND1, CYB561D2, DIPK1A, TXNL4B, PLIN2, ANAPC16, DPH2, RASEF, MED4, SF3B2, MYG1, RMDN3, XPC, SELENOF, UBL7, PLOD2, HGH1, OR1J4, INTS14, FAM194C, ADAM20, HOXB4, CHMP3, AK2, CCDC174, PIH1D1, ZNF408, TNPO3, SPPL2B, ZNF761, AMOT, NIP7, UBXN1, STK35, FZD5, SPATA25, KRT18, SPOCD1, GSPT1, RDH12, DNAJC4, ZG16, NOL9, MARK2, CYFIP1, CYP20A1, DUSP16, SPINT1, TMEM184C, PWP2, PBX3, DNAAF5, RPS27L, RNF150, POLRMT, MCTS2, ZC3H18, ADM, PDE8A, ZNF519, RPP38, LNX2, POLR1C, FIBIN, DNAJC25-GNG10, ASL, ICAM4, ENTREP1, MRPL46, HNRNPL, BCL3, CCNI2, HNRNPK, POLG, PALB2, CXADR, UTP14C, C1D, PHETA1, TRIM2, INTS9, SEMA3A, KIF9, AGFG2, RAB40C, SEPHS1, IQGAP2, PEX10, ANKRD9, TSC22D2, NIPA2, ANKRA2, CTU1, SLC35D1, MRPL53, RGS10, SKIC8, TMEM219, CLN6, TRAPPC12, APOM, ACP1, LPAR3, NUDT10, VPS39, JPH3, CCDC121, CRTC2, HDDC3, ELOVL7, DNAJC30, CPSF7, B9D2, PIWIL4, PGPEP1, INIP, PPTC7, RNASE3, TSPAN13, FAAP20, SPAST, TMEM45A, TMEM209, GTF2H2C, MFAP1, RTL3, MC1R, TRIAP1, CTR9, AP4M1, FRMD4B, BRD7, MRGPRF, GDF3, TMEM120A, PKIA, FAM162B, PRDX4, NTMT1, USP7, WDR46, NIT2, MBP, ZNF257, ALDH1L2, SHKBP1, ARSJ, GMCL1, DHX9, PPHLN1, PHRF1, RD3, C16orf90, NADK, PIGX, NT5E, LRRC58, MCM3, CMPK1, LRRC41, RAP1GAP, ATG2A, UFC1, WDR33, CREB3L4, SPG11, CYP26B1, ETV4, DDT, MVP, RPF1, ZNF254, SSBP3, CCDC125, HILPDA, MEPCE, MTMR8, TRMT2B, CIAO1, SLC5A6, METTL25B, CTDSPL, CLMP, SH3BP4, RTKN, HLCS, ARHGAP26, ALG11, ZC3HC1, CASP9, CYB5R5, GSK3B, AFG2B, FAM107B, AAR2, MON1A, PPAN, COQ8B, CLEC4M, RAE1, SPATA2L, BRCC3, TARBP2, RHBDL1, SLC5A5, ABHD14B, U2AF1, RBKS, NOL10, DNAJC25, TFAM

Column: pone.0281182.s013.xlsx-p_0_05_1_FPR-Unnamed_0
Caption: (n = 11) were compared using a Student T test with a 1% FDR (**S3 File**)  Gene comparison between tumor tissue from Black and White patients.(XLSX)  Click here for additional data file
Genes (1280): PEAK3, RDH12, HSD17B7, ALAD, RPS6KA1, STXBP6, SPATA2L, SLC35H1, TXNRD3, PDCD6, OSBPL2, KAT5, TCAP, WWP1, ACD, HEATR4, FAM162B, MMAA, OPA3, ALKBH2, CAPN5, PIGN, DOCK6, NUTM1, CDC42EP4, SCYL3, ICAM4, RAE1, DNPEP, NT5DC1, DCAF6, HDHD3, S100A4, EFCAB14, USP21, PDGFA, CCDC12, CMTR2, GLOD4, PAFAH1B2, MTMR11, RUNDC1, PDRG1, SIAH3, PLA2G4A, RD3, SIRAL1, ZC3H18, MCRS1, TRPC5OS, PRPF19, GLRX2, YTHDC2, MYRF, ZNF644, ANXA4, SEBOX, PEX10, STAMBP, PLEKHA6, SPRYD4, USP7, UTS2, MTHFS, FAM3B, FNBP1L, DTX4, MTFMT, ZBTB18, ALKBH6, COPE, COPA, KLHL21, ZNF784, SNX4, TCP10L, SULT1B1, KLHL18, IQCE, WDR77, CLDN7, MPI, RSKR, ACADS, KRT18, DENND1C, HKDC1, PTPRJ, C1orf146, FIBIN, KIAA1671, ALG1, AGFG2, CD63, SHC2, UCN, UCK2, INO80B, RINL, ENTPD5, AP1M2, CHRNA7, NFKBIL1, TMBIM6, TREH, NTMT1, SSBP3, AKAP8, CRB3, MRPS16, RNPEP, ULBP3, TRIM27, QNG1, GJB1, TSN, NLRP14, SLC12A2, NUDT11, ASB14, CCNG1, PBLD, CCT2, FZD5, ZMPSTE24, CCNI2, INTS9, NOXA1, DENND2D, PANK3, DEMA1, FUNDC1, ZNF687, TRIM10, AXDND1, ERCC5, SLC66A1, INTS14, BAG6, CBLL1, NIT2, THUMPD1, LGALS4, CDC42EP1, PALB2, PSKH1, LSR, ACTR1B, ANAPC16, TMC4, HAGH, SLC39A14, MRPL14, LGR5, RGS3, NAXD, KALRN, TNFRSF11A, NXF3, SKIC2, TMEM54, RBM14, ANKRD9, PLLP, FBXW11, DDTL, SOCS6, SLC44A3, RIOX1, MAPK13, PCBD2, C3orf38, PROSER3, SGSM3, WDR33, TMEM129, SLC35D2, C1orf226, CMTM6, ASRGL1, FADD, INTS11, NPAS1, ATP11A, SEPHS2, SLC15A5, SPATA2, IL17RB, SACK1B, OR1D2, INAVA, PLEKHA7, TMEM177, ISG20L2, PRDX5, CA14, SPMIP2, MAGEB10, POMK, LAMTOR1, FAM199X, PCNX3, NELFCD, ISY1-RAB43, GAL3ST1, ARFGAP2, EPS8L3, KLHL36, ADCK1, ZNF830, FOXD4, EHHADH, DET1, SH3RF1, TJP2, FRMD4B, B3GALT5, SDR42E1, IGSF8, HGH1, PRSS16, PIH1D1, CRTC2, BKGD, BOLA1, C1orf35, TRMT6, TRIM15, RPF1, TOP3B, CFAP100, GMEB2, TIGD4, PRICKLE4, CARNMT1, C19orf47, SH3BGRL2, TMEM219, ZNF408, ST20-MTHFS, MFAP1, FRAT2, MARCHF3, GSPT1, SNORC, SPSB3, PPHLN1, SUGT1, KCNE3, ZNF276, DCAF1, CIAO3, RASAL1, RNF123, DPP8, DDAH1, TNIP1, CEMIP2, FAM20B, HNF4A, RMDN3, SLC4A2, KCNK4, GHDC, GUCD1, SMG5, MAD2L1BP, CES3, NHERF4, WDR73, MAP2K3, BACE2, POLRMT, ARMC7, IQCK, TFAM, SLC22A23, MPPE1, PIK3R4, MCM3AP, GSK3B, KHNYN, MPL, MAPK14, KEAP1, AHCYL2, N4BP3, APH1A, VARS1, MPC2, CSTF2, TRIM2, PTPN3, PCYT1A, NUDT16L1, M6PR, RNASE4, IMP3, ATP13A5, POMGNT1, STARD7, TMEM186, RNF187, TGFA, MED29, KIF9, TEDC1, PGBD2, RABGGTA, IDNK, QTRT2, ATP5IF1, DAPK1, DMAC1, KRT8, DUSP23, CRYZ, CMTM8, MSRB2, EI24, FUT4, UGT8, GPC4, CAPN15, MTMR8, DHX30, ADCY6, TMCO1, RNF126, PHYKPL, PRCC, TTC12, PECR, TJAP1, KCNS1, NXF2B, PAQR8, CFAP410, PRKAB1, TMEM238, TMEM216, FEM1A, CPT1A, LYPLA2, SLX9, MICOS10-NBL1, MTCH2, ELOVL7, MVP, JMJD8, SULT1A1, GEMIN7, PIK3C2B, RILP, CDK6, ZNF770, SRCAP, GMIP, FHIP1B, MARVELD3, ENTPD2, SEL1L3, FBXL8, CTDSPL, TXNL4B, DDO, FDXACB1, STAT6, FAM107B, ISY1, RNPEPL1, GSTM3, SMPD2, MMP7, NAIF1, MLEC, CTDSP1, SOX9, SOHLH1, FERMT1, UBD, CC2D1B, KAT8, AAGAB, RPAP1, UHMK1, NAGPA, CTPS1, CDK10, TVP23B, ZBTB3, ARHGAP27, SF3B2, PGPEP1, LAS1L, DEXI, TRMT2B, CLRN3, CAPN12, GATD3, DOK4, TADA1, LARS2, SULT1E1, ATP9A, SEPHS1, NIPA1, BRD7, SMIM18, HNF1B, TMBIM4, MICOS10, GPN2, ALDH16A1, TMEM164, MISP, CHP1, SREBF2, NFKBIB, CAAP1, RAB11FIP4, TFB1M, CSTF2T, PSD4, NR2C2AP, COX11, FAAP24, DAG1, CCNDBP1, MINDY3, NAPA, TSPAN8, SLC11A2, CNPY2, PRAMEF6, SP5, POGK, GCC1, ADI1, MAGT1, EXOSC5, PIWIL4, PYURF, TRIM14, OSGEP, SGPP2, CHMP4C, ZBTB42, TM4SF1, RPS27L, CLUH, CNPPD1, CHRFAM7A, RBKS, HNRNPA0, PGAP3, MTREX, ENOSF1, CCDC174, TMEM223, TST, ZFPM1, VPS36, EPB41, PPP1R16A, LRRC57, CARD10, PPP1R36, VIL1, ACMSD, SLC12A9, FRK, AQR, DAB2IP, RCAN3, GOLPH3L, SPATA18, FANCD2OS, CIB3, MAP9, TBL3, SENP2, SF1, OTUD3, ENSA, CYSTM1, ACAA2, WAPL, SLC25A13, ARL6IP1, SLC30A1, SNX12, DUSP16, MTSS2, TAS1R3, CXADR, NECTIN2, EXOC3, ZNF85, TRIM25, CEP170B, LAPTM4B, VPS51, SPINT2, ABRACL, LIMA1, YEATS4, MGST3, H1-7, CLEC4C, KLC4, TRAF7, ETNK1, XPC, UFC1, CES2, ARHGAP44, NIPA2, ZNRF3, SCAMP3, SLC25A10, ATG2A, MIPEP, BAIAP2L2, ERAP1, RTN4IP1, IFNAR2, MINDY4, PLS1, SLC25A29, TMEM98, ZSWIM3, FBXO46, AP4M1, HSD3B7, PDE8A, IFRD2, SLTM, BCL11B, MTERF1, AKR1A1, HHLA2, ATR, CATSPERQ, USH1C, ALYREF, IFT140, HMOX2, ORC2, PPP4C, GPATCH4, ACAT2, FDPS, TMEM63B, TSPAN13, TRIM26, SPRN, SLC10A2, HPR, TFEB, DNAJC22, RNF24, GRAMD4, C22orf31, GGT6, TOLLIP, TSEN15, LCMT2, PCNX2, RFX5, PIGO, KCTD14, UBN1, SLC67A2, MARCKSL1, MYO10, ALDOB, USP43, NUB1, GSTA1, RESF1, SURF1, ZBTB45, TUFT1, ABCC12, TMEM53, CCT8, OR9A2, CDS1, TJP1, PIGM, HTR1D, RNF4, PAFAH2, ACBD5, ZNF574, EXOC3L4, PLA2G10, SPRING1, COLGALT2, ZNF513, ELL2, CRACD, NAA35, MEX3C, DNAJC30, FUT2, CLINT1, CTR9, RANBP10, CMTM4, KLF14, TRAF3IP2, SACK1F, RFK, DTD1, ZNF688, PSMB10, PTPN18, LYPD6B, SLC67A1, PSMB7, RNF6, ADD3, DENND11, DPM3, GRK2, RAP1GAP, DNAJC14, TRADD, METTL25B, LFNG, IHH, MON1B, KLHDC9, SNX11, ILDR1, SETD1A, IRGC, KDF1, NOL12, VPS37B, SPPL2A, ADAT3, ABLIM1, PGAM2, COG2, ATP13A1, PDZK1IP1, LPCAT4, TAF4B, OR2J3, NHERF1, DNAJC25-GNG10, RWDD4, SIGLEC7, ITPR3, RETSAT, DGKZ, AAR2, CCDC159, GAGE12J, XRN2, DNPH1, CORO2A, SPRED2, FAM217A, DTNBP1, NLRX1, SMARCC1, STX3, STX6, WWP2, LIN37, ZNF367, NOC4L, REC114, CATSPERG, SMG9, OTUD7B, NEB, ASB6, RBBP5, CASZ1, PRDX1, CCDC68, ATP8B1, TPRN, FAM174B, MTMR10, SOD1, CHRNA10, ASIC2, GIPC2, EEF2K, NADK, INO80, MYO5C, BIN3, MBNL3, TBC1D17, AMOT, HNRNPM, TOR4A, METTL13, SMUG1, CDC16, ASB13, MRS2, CNOT11, LIN7B, GMCL1, ATF6B, VPS4B, PAGE5, SYT13, UBE3C, MTCH1, ARHGEF12, MORN3, RTKN, OVOL2, SVIP, TNFSF10, PIGB, USP19, TSPAN3, ESS2, VSX1, INSL6, FRS3, CD244, PKP4, TIGD6, DDB1, C11orf42, IL7, G6PC1, OR10P1, C1orf116, LYRM2, HACD3, TSSC4, CXCL2, EXOC3L2, BEND3, LSS, FPGS, MAGIX, MACROD2, RWDD2B, MAP1S, RPS6KA4, OR6F1, ATP13A2, ATXN1L, PTPRF, MBP, HACL1, COQ7, ATF1, MCM3, FAM135A, CAMKV, ADAMTS19, EPN1, SLC10A1, DOLPP1, EFNA2, PWP2, RPAP3, GOLGB1, TLNRD1, DDR1, UNC5CL, ALDH3A1, GPR160, OR56A4, PIN4, SPTBN1, ZC3H4, FAM241B, RGS2, ARPC5, NUDT16, KIN, ARHGAP26, EPHA10, CHCHD1, ZNF219, EIF4EBP2, CDC42SE2, MID1IP1, LMBR1, EIF4B, ANTKMT, ZBTB14, PPAN-P2RY11, FAM168B, SETD1B, TIMM29, CHMP1A, TRIM51, ANKRD16, LRIG3, RTCB, TRAPPC12, GNG12, RAB43, HDHD5, GMDS, PLEKHB2, HYI, TMEM63A, PPCDC, BRI3BP, CNDP2, SDSL, TMT1B, MAP7, CPEB2, TNPO3, NR1I3, QSOX1, PROSER1, BAD, TPR, TRAK1, RBM45, NUDT12, MRPS18A, CAMSAP3, CDNF, ADGRG1, ADAM20, SPPL2B, ACE2, C20orf204, HIPK2, GCN1, RNF128, MTMR14, ARMC5, IQGAP1, MYBBP1A, MREG, FBXL14, HMGCL, RETREG1, GPX2, CASP9, MPZL1, RAB25, SLC45A3, TPM3, TAF1B, CLN6, CLIP2, FBXO45, MTMR6, TMTC4, PTGR3, TLDC2, KIAA0040, UBR4, PRR13, SPOPL, CRLS1, PPP2R5A, MGAT4B, LRAT, BRCC3, C1orf174, TRIM41, EFNA4, CYP3A5, DDX18, MACIR, CERS2, PTRHD1, JAGN1, UTP14C, EMP2, MKRN1, ETV4, ECI1, SYMPK, ANKS4B, AGPAT3, KIAA0513, EVPLL, NR1I2, CIDEB, ACSBG2, NOL9, TAS1R1, TMEM232, CD24, EXD3, ERBB3, CRYL1, TMEM59, GPRIN2, BRPF1, CGN, NUP88, VRK3, MFSD6, TIAM2, C2CD4D, HID1, ENTREP3, RDH5, PLEKHA3, DDX54, SCAP, PIGR, PFKFB4, PLA2G4C, MIDN, ATXN7L3B, FBP2, DAZAP1, LNX2, RALGAPA2, SIGIRR, RAVER1, FIP1L1, METTL27, PFKL, TMEM9B, MTRES1, TET3, SEC14L6, IRF2BP1, IDI2, TPRG1, KANSL2, SLC12A7, CREB3L4, PHLPP1, BICDL1, OR52W1, VAV2, PTRH1, DIP2B, TAS2R13, HDDC3, IRF1, MMGT1, TCAIM, GSTK1, SFT2D3, DHX9, TMEM115, TRAPPC14, FASTKD5, WDR45, RBM14-RBM4, HECTD3, SLC25A44, CAMTA2, ELK4, TFIP11, OBI1, GATA6, CNTN2, TLE1, DNAJC10, TRIM74, NFE2L2, SLC9A2, ZNHIT2, MED18, WDR4, SH3BP4, TARS2, TUBGCP4, TMEM41A, ZDHHC12, SACK1G, SLC29A1, SLC35A4, BICDL2, SLC1A1, ACR, MANSC1, ABHD17B, PPP5C, TARBP2, HARBI1, SLC44A4, TRPC7, IL15RA, TPRG1L, MRPL2, PCDHGA12, APOM, CISD3, SELENOI, PKD1L1, CLCN5, SLC5A10, PSPH, FASTK, SLC35C1, C5orf24, OARD1, DHODH, RAB20, ZBTB7C, C17orf75, MMP15, C6orf132, ZNF114, PAAF1, TUT1, TMEM168, MRPL46, SHROOM3, CARMIL1, CTNND1, TSPAN15, C6orf47, LIAT1, IRGQ, MTMR1, RHBDL1, SLC9A1, RPRD2, DDI2, PEX11G, PDXK, SRPK1, FANCF, BNIP5, DPH2, CFAP184, ATP7B, ATP1B1, KCTD18, GSTM1, INIP, MEPCE, SEMA3A, STRBP, SNX16, PRDX4, TOE1, DENND4B, JTB, RAB11A, NMNAT1, CBLL2, MAEA, LIME1, GRWD1, PEX26, ZBTB44, ERBB2, TINAG, TPGS2, FSCN2, SLC27A2, RPP38, SORD, CALML6, SLC9D1, LRRC19, DNAJB2, IRAK2, PEX11B, LRRC8B, MPST, LRRFIP2, POLG, TESC, ASL, TFCP2, TXNDC11, NCMAP, CLIC1, SPINT1, RPS26, SACM1L, COBL, TMEM125, ABHD2, SPG11, ANKRD52, SLC13A1, PCDH20, DNAJC17, CRACDL, DDT, RNF220, SLC27A1, KBTBD4, RBM47, TCTA, OGG1, IL17RC, NELFB, TECPR1, UQCRFS1, KCNK15, XPNPEP1, ACP1, ECH1, SIRT5, GRB7, PEX16, RCC2, MYORG, ENTREP1, CYP20A1, ZW10, C15orf40, HMGCR, DNAJB12, SIK2, SF3A1, TSG101, TXN2, PDPK1, DSP, CENPB, MLLT6, LY6G6C, TRIAP1, PMEL, DHRS7B, CHCHD4, LIMK2, NHSL3, CCT6B, FDXR, CACFD1, AFG2B, DNAJC25, STK11IP, PLOD2, SSX2, RIPK4, CLTB, UMPS, TK2, F11R, ADAM15, RNF103, PPA1, ZBTB48, GUCA2B, MON1A, PICK1, NPNT, CSK, CFAP161, PPP4R3B, LAMP2, MAT2B, SLC37A1, RTN4R, EHMT2, TRIP4, SF3B4, GPBP1L1, GFER, SSU72, SDAD1, SLC10A5, OR52B2, CLP1, COQ8B, SLC25A3, KLHL12, DUSP28, YIPF6, GATA4, TNK1, CDK20, TLX2, H4C3, MYO1A, CCDC97, POLR1C, PLAAT1, HIRA, DNAJC5, SHTN1, RAPGEF5, DSC2, SLC35D1, MSH5, MED26, TKFC, ZNF653, ANGEL2, WNT3, ZNF710, HYAL3, ANKRA2, TRIM6-TRIM34, ACVR1B, SUMF2, XKR6, ALKBH3, SPATA25, CYP51A1, KBTBD11, PCDHB6, SDC4, RMND5B, IVNS1ABP, AK8, BFAR, ARF5, BRMS1, PIGX, SELENOF, OR10Q1, MRPL20, ASB8, FKBP14, EPHX3, MRPL50, HHAT, ATXN7L2, WDR37, MAP3K11, TSPO2, PRR15, NQO1, SUV39H1, ANKRD49, ANXA13, TBCC, CMPK1, PDK1, CYB5R5, RPUSD2, SLC5A1, SMG7, LONP2, FSAF1, NOSTRIN, NHLRC1, RAB40C, U2AF1, ZC3HC1, LRRC47, RASEF, GTF2H2C, MYO5B, TUBB8, GPRC5B, POLR1B, PPAN, TATDN3, TGS1, VIPR1, DKK4, BEND7, C1QL3, FAM120A, GOLM1, RNF25, NIT1, TTC38, EAF1, EEIG1, PTCD1, THUMPD2, NGLY1, BARX2, MLF2, TBC1D15, RELCH, PLPP6, ACTR5
